Gene lists read by software from the paper's tables and supplementary files (Rummagene). Names were converted to human gene symbols, whatever the organism studied; row order is not kept.

Genes (6): CASQ2, MYLK, CFL2, ACTG2, SMN1, SLMAP
Column: v1.xml-Table_2-Unnamed_0

Paper: PMC4248015
